Paper: PMC5390115 (part 12 of 38)
Source: Rummagene, which extracts columns of genes from supplementary tables. Genes are given as human symbols even where the study used another organism, and not in the table's order.

Column: mmc4.xlsx-DE_Lists-Unnamed_13
Genes (930): A2ML1, AASS, ACAP1, ACOXL, ACTN3, ADAMTS19, ADAMTS20, ADAMTS8, ADCY2, ADCY5, ADCY8, ADD2, ADGRB1, ADGRG2, ADGRG5, ADGRV1, ADM2, ADRA2B, ADRA2C, AFP, AGMAT, AIF1, AIF1L, ALKAL2, ALPL, AMBP, ANK2, ANKEF1, ANKRD18A, ANKRD18B, ANKRD24, ANKRD34B, ANOS1, AP1M2, AP3B2, APOC1, ARFGEF3, ARHGAP11A, ARHGAP8, ARHGEF19, ARHGEF5, ART5, ARTN, ASF1B, ASNS, ASPM, ASPNAT, ASRGL1, ATAD5, ATCAY, ATIC, ATP1A3, ATP5MF-PTCD1, AUNIP, AURKA, AURKB, B3GALT5, B3GAT1, B3GNT7, B4GALNT3, B4GALNT4, BAIAP2L1, BARX1, BDH1, BEND3, BEND4, BEX1, BEX2, BEX5, BICDL1, BICDL2, BIRC5, BLM, BRCA1, BRCA2, BRI3BP, BSPRY, BST2, BTBD17, BUB1, BUB1B, C1QL1, C1orf116, C1orf210, C1orf226, C1orf94, C2CD4C, C5orf34, C8orf44-SGK3, CA14, CA8, CACNA1B, CACNA2D2, CADM2, CADM3, CALB1, CALCR, CALN1, CAMK2N2, CAMKV, CAMSAP3, CAPN13, CAPN6, CARD11, CARMIL1, CARMIL3, CBLC, CBS, CCDC136, CCDC141, CCDC169-SOHLH2, CCDC88B, CCKBR, CCNA2, CCNB1, CCNB1IP1, CCNB2, CCNE1, CD177, CD72, CD74, CDC20, CDC25A, CDC25C, CDC45, CDC50B, CDC6, CDCA2, CDCA3, CDCA5, CDCA7, CDCA7L, CDCA8, CDH1, CDH3, CDHR1, CDK1, CDK18, CDKN3, CDS1, CDT1, CECR2, CELF5, CELSR1, CENPA, CENPF, CENPH, CENPM, CENPU, CENPV, CENPW, CEP72, CERS4, CFAP95, CGN, CHAF1A, CHAF1B, CHCHD6, CHEK2, CHGA, CHRDL1, CHRNA4, CHRNA9, CHRNB2, CHST13, CHST4, CHST8, CHST9, CILP2, CIT, CKB, CKMT1A, CKMT1B, CKS1B, CKS2, CLC, CLDN10, CLDN19, CLDN3, CLDN4, CLDN6, CNKSR1, CNKSR2, CNMD, CNTN1, CNTN2, CNTNAP2, COBL, COCH, COL26A1, COL2A1, COL9A1, COL9A3, COQ3, CORO1A, CORO2A, CPNE9, CPVL, CR2, CRABP1, CRB2, CRB3, CRIP3, CRIPTO, CRLF1, CRYBB1, CRYBG2, CRYGD, CRYM, CSPG5, CTCFL, CTH, CTNNA2, CTNND2, CTSV, CUX2, CUZD1, CXADR, CYP11A1, CYP26A1, CYP2S1, DACT2, DCAF12L1, DCX, DDIAS, DDX25, DENND1C, DEPDC1, DEPDC1B, DGKK, DHCR24, DHRS11, DIRAS1, DLEU7, DLGAP3, DLGAP5, DLL3, DMKN, DNA2, DNAAF4, DNMT3B, DPEP3, DPF1, DPP10, DPP6, DPPA2, DPPA4, DPYSL5, DRAXIN, DSCC1, DSG2, DTL, DTNB, DUSP2, DUSP26, DYDC2, E2F1, E2F2, E2F8, ECEL1, EDARADD, EDNRB, EEF1A2, EMILIN3, EMX1, ENHO, ENPP5, ENTREP1, EPB41L4B, EPCAM, EPHA1, EPHA8, EPHX2, EPHX3, EPPK1, ERBB2, ERBB3, ERCC6L, ERVMER34-1, ESCO2, ESPL1, ESRP1, ESRP2, EXO1, EXOSC5, FABP6, FABP7, FAHD2B, FAM110C, FAM117A, FAM124A, FAM169A, FAM241B, FANCD2, FAT3, FBL, FBN3, FBXL16, FBXO2, FCHO1, FCRL5, FERMT1, FGF13, FGF19, FGFBP3, FGFR2, FGFR3, FGFR4, FHDC1, FHIP1A, FOXA3, FOXD3, FOXH1, FOXI3, FOXJ1, FOXM1, FREM2, FXYD7, FZD5, FZD7, GABRA1, GABRA5, GABRB3, GABRP, GAL3ST1, GAL3ST3, GALNT12, GALNT13, GALNT14, GALNT16, GALNT17, GARIN5A, GATM, GCK, GDAP1L1, GDF3, GDPD2, GINS1, GINS2, GINS4, GLB1L2, GLB1L3, GLDC, GLS2, GLT1D1, GLYATL1, GMNN, GNAO1, GNAZ, GNG4, GOLGA6A, GOLGA6B, GOLGA6D, GOLT1A, GPC4, GPM6A, GPR160, GPR176, GPR27, GPR63, GPR75-ASB3, GPRIN2, GPT2, GPX3, GRB14, GRB7, GRHL2, GRID2, GRIK3, GRIK5, GRIP1, GRK3, GRM3, GRM4, GRPR, GRTP1, GTSE1, GUCY2C, GYG2, H2BC9, H4C12, HAPLN3, HAPLN4, HAS3, HASPIN, HCN4, HELLS, HERC5, HES3, HES6, HESX1, HHLA2, HJURP, HLA-DOA, HLA-DRA, HLA-DRB1, HMGA1, HMGB2, HMMR, HMX2, HOMER2, HOOK1, HPCAL4, HPDL, HPN, HRH2, HRH3, HROB, HS3ST2, HS3ST4, HTR1A, HTR3A, HYDIN, IDO1, IFI30, IFNLR1, IGDCC3, IGFBPL1, IGLON5, IGSF1, IGSF21, IGSF3, IGSF9, IGSF9B, IL34, IMPA2, INAVA, INHBE, IQGAP2, IRS4, IRX2, ITIH5, ITLN2, JADE1, JAKMIP2, JPH3, JPH4, KAT7, KBTBD8, KCNG3, KCNH2, KCNK12, KCNK5, KCNQ2, KDF1, KIF11, KIF15, KIF18B, KIF1A, KIF20A, KIF21A, KIF22, KIF23, KIF2C, KIF4A, KIF5A, KIF5C, KIFC1, KIRREL2, KLHDC7A, KLHL23, KLK8, KLKB1, KLRG2, KNDC1, KREMEN2, KRT19, KRT8, KRTCAP3, L1TD1, LAD1, LARGE2, LCK, LCTL, LEFTY1, LEFTY2, LGI2, LHFPL4, LIN28A, LIN28B, LMNB1, LMO3, LPAR3, LRAT, LRFN2, LRP8, LRRN1, LRRN2, LRRTM4, LSR, LY75-CD302, LYPD6, M1AP, MACC1, MAD2L1, MAD2L2, MAGEA4, MAL2, MAOB, MAP7, MAPK4, MARVELD2, MARVELD3, MAT1A, MATK, MATN4, MCM10, MCM2, MCM3, MCM4, MCM5, MCM6, MED12L, MFSD2A, MGST1, MIS18A, MKI67, MND1, MOB3B, MPP2, MSH2, MSI1, MTARC1, MTFR2, MTHFD1, MTHFD2, MX2, MYBL2, MYCN, MYH14, MYH2, NALCN, NALF2, NANOG, NAP1L2, NAP1L3, NASP, NCAN, NCAPG, NCAPH, NDUFC2-KCTD14, NEBL, NEFL, NEIL3, NEK2, NELL2, NFASC, NIPSNAP1, NKAIN1, NKX1-2, NLGN1, NLRP2, NME1-NME2, NMRK2, NMU, NOS1AP, NPM3, NPY1R, NQO2, NR6A1, NRN1L, NRXN1, NRXN2, NSG1, NT5M, NTS, NUDT1, NUDT10, NUDT11, NUP210, NUP35, NUSAP1, OCLN, ODC1, OGDHL, OIP5, OLFM1, ORC1, ORC6, OTX2, OVOL1, OVOL2, P2RX5, PACSIN1, PADI3, PAH, PAIP2B, PAK1, PAK3, PAK6, PALM3, PAQR9, PARP1, PARPBP, PASK, PATJ, PCDH11X, PCK2, PCLAF, PCOLCE2, PCYT1B, PDCD2L, PDPN, PDZD4, PGBD5, PHC1, PHF21B, PHGDH, PIF1, PIK3AP1, PIM2, PIMREG, PIP5K1B, PIPOX, PIWIL2, PKMYT1, PKP2, PKP3, PLA2G3, PLAAT3, PLCH1, PLEKHA7, PLEKHG4B, PLEKHG6, PLK1, PLP1, PLPPR3, PLS1, PMEL, PNMA3, PNMA6A, PNPLA5, POC1A, PODXL2, POLE2, POLQ, POLR3G, POU3F1, POU5F1, PPAN-P2RY11, PPL, PPM1E, PPM1J, PPM1N, PPP1R17, PPP1R1A, PPP1R1B, PPP2R2B, PPP4R4, PRDM14, PRELP, PRIM1, PRIMA1, PRKCB, PRKCG, PRKCQ, PRKCZ, PRODH, PROM1, PRSS16, PRSS8, PSAT1, PSRC1, PTPN5, PTPRZ1, PTTG1, PYGM, RAB11FIP1, RAB11FIP4, RAB17, RAB25, RAB34, RAB39A, RAB39B, RAD51, RAD51AP1, RAD54B, RAD54L, RAP1GAP2, RARRES2, RASAL1, RASEF, RASGEF1A, RASGRP1, RASL10B, RASL11B, RBFOX3, RBM47, RBPMS2, RCOR2, RFC3, RGL3, RGMA, RHBDL3, RHOD, RHPN2, RIC3, RIDA, RIMS3, RIMS4, RIPOR2, RMI2, RNASEH2A, RND2, RORB, RPA3, RPL22L1, RPRM, RRAS2, RRM2, RRS1, RSPO4, RTN4R, RTP1, RUBCNL, RUMY2, RYR1, S100A14, SACK1D, SACK1E, SACK1F, SACK1G, SACK1H, SALL2, SALL3, SALL4, SAPCD2, SBK1, SCG3, SCGB3A2, SCML2, SCN4A, SCN5A, SCNN1A, SCUBE1, SDR42E1, SEC14L5, SELENOV, SEMG1, SEPHS1, SEPTIN3, SEZ6, SFMBT1, SFN, SFRP2, SFTPB, SH2D3A, SH2D5, SH3GL2, SH3GL3, SHISA3, SHISA6, SHISAL1, SHISAL2B, SHMT1, SIT1, SKA3, SLAIN1, SLC16A1, SLC16A10, SLC19A2, SLC1A6, SLC24A3, SLC27A2, SLC27A6, SLC30A2, SLC30A3, SLC34A2, SLC37A2, SLC38A4, SLC52A3, SLC6A9, SLC7A3, SLC7A5, SLC7A8, SLC8A2, SLITRK1, SLITRK3, SMIM24, SMO, SMOC2, SMPDL3B, SNRPN, SNTG2, SNURF, SORL1, SOX2, SOX3, SP8, SPAG5, SPC24, SPIB, SPINT1, SPINT2, SPMIP5, SPSB4, SPTB, SPTBN2, SPTSSB, SRSF7, SSC4D, ST14, ST8SIA3, STK26, STK33, STOX1, STOX2, STXBP5L, SULT4A1, SUSD3, SYDE2, SYK, SYNDIG1L, SYNE4, SYNGR3, SYT2, SYT4, SYT6, SYTL1, TAC3, TAF4B, TAFA4, TAFA5, TAGLN3, TBL1Y, TC2N, TCEAL2, TCERG1L, TCL1B, TEDC2, TENT5B, TERF1, TERT, TESMIN, TET1, TEX15, TFCP2L1, TICRR, TJP3, TK1, TKT, TLCD1, TLCD3B, TMEM125, TMEM151B, TMEM52, TMEM59L, TMEM63C, TMEM97, TMPRSS2, TMSB15A, TMT1B, TNFRSF8, TNFSF12-TNFSF13, TNK1, TNNI3, TNNT1, TOM1L1, TOP2A, TOX, TOX3, TPD52, TPX2, TRAIP, TRAP1, TRDN, TRIM36, TRIM71, TRIML2, TRIP13, TROAP, TRPM3, TSPAN33, TSPOAP1, TSTD1, TTF2, TTK, TTYH1, TUBB2B, TUBB4A, TULP1, UBE2C, UBE2S, UBE2T, UCMA, UCP2, UGT3A1, UGT3A2, UNC5D, UNG, URGCP-MRPS24, USP44, UTF1, VASH2, VIL1, VRTN, VSNL1, VWC2, VWDE, WDR62, WFDC2, WFIKKN1, WIPF3, WNK2, WWC1, XK, YBX2, ZBTB8B, ZDHHC15, ZDHHC22, ZDHHC23, ZFP42, ZIC2, ZIC3, ZIC5, ZMAT4, ZNF165, ZNF367, ZNF385C, ZNF488, ZNF519, ZNF559-ZNF177, ZNF589, ZNF649, ZNF695, ZNF732, ZNF80, ZNF90, ZSCAN10, ZWINT

Column: mmc4.xlsx-DE_Lists-Unnamed_14
Genes (878): A2M, ABCA4, ABCA6, ABCA8, ABCC3, ABCG1, ABI3BP, ABLIM3, ACE, ACKR3, ACTA2, ACVRL1, ADAM12, ADAMTS4, ADAMTS9, ADCY4, ADGRA2, ADGRF5, ADGRG1, ADGRL4, AFAP1L1, AGFG2, AHNAK, AHNAK2, AHR, AHRR, AKR1C1, AKR1C2, ALDH3B1, ANGPT2, ANGPTL2, ANGPTL4, ANKH, ANKRD1, ANKRD33, ANPEP, ANTXR2, ANXA1, ANXA2R, APBA1, APLN, APOLD1, AQP1, AREG, ARHGAP18, ARHGAP24, ARHGAP25, ARHGAP29, ARHGAP31, ARHGAP6, ARHGDIB, ARHGEF15, ARHGEF17, ARHGEF28, ARID5B, ARSA, ATG16L2, ATOSA, ATOSB, ATP10D, ATP2B4, ATXN1, B2M, BAALC, BAHCC1, BCL2, BCL3, BCL6, BCL6B, BDKRB1, BDKRB2, BGN, BHLHE40, BIRC3, BMP1, BMP6, BTBD19, BTG2, C11orf96, C1QTNF1, C1QTNF6, C2CD4A, C2CD4B, C7, CA12, CA2, CACNA1C, CACNB3, CALCRL, CALHM5, CAMK2N1, CAPN2, CARD8, CASP4, CASP7, CAV1, CAV2, CAVIN1, CAVIN2, CAVIN3, CBLN3, CCDC102B, CCDC3, CCDC68, CCDC80, CCDC92, CCDC9B, CCL2, CCL20, CCN4, CD109, CD248, CD34, CD44, CD68, CD82, CD93, CD99, CDH11, CDH13, CDH5, CDH6, CDK19, CDKN1A, CDKN2A, CDKN2B, CDYL2, CEBPD, CEMIP, CERCAM, CETP, CFB, CFH, CHST1, CHST15, CLDN11, CLDN5, CLEC11A, CLEC14A, CLEC1A, CLEC2B, CLIP4, CMKLR1, CNRIP1, CNTNAP1, COL12A1, COL13A1, COL15A1, COL16A1, COL19A1, COL1A1, COL1A2, COL3A1, COL4A1, COL4A2, COL5A1, COL5A2, COL5A3, COL6A1, COL6A2, COL6A3, COL7A1, COL8A1, COLEC12, COMMD3, COPZ2, CORO2B, COXFA4L2, COXFA4L3, CPE, CPEB2, CPED1, CPM, CPNE5, CPQ, CREG2, CRIP2, CSF2RB, CSF3, CSGALNACT1, CSPG4, CTHRC1, CTIF, CTNND1, CTSB, CTSF, CTSK, CUBN, CX3CL1, CXCL1, CXCL2, CXCL8, CXCR4, CYGB, CYP1B1, CYSLTR2, DAB2, DACH1, DCHS1, DCN, DDX60L, DENND3, DENND6B, DEPP1, DEPTOR, DIO3, DIPK2B, DISC1, DLC1, DLL4, DMTN, DNAH1, DOCK10, DOCK4, DOCK6, DOCK8, DOCK9, DRP2, DUSP1, DUSP18, DUSP4, DYNLT3, DYSF, EBF1, EBI3, ECE1, ECM1, ECSCR, EDN1, EDNRA, EFEMP2, EFNA1, EFNB2, EGFL7, EGFLAM, EGFR, EGLN1, EGR2, EGR3, EHBP1L1, EHD2, ELF4, ELK3, EMCN, EMILIN1, EMP1, EMP3, ENG, ENPEP, EPAS1, EPS8, ERAP2, EREG, ERG, ESAM, ESM1, ETS1, EVA1B, EXOC3L1, EXOC3L2, EYA4, F2RL2, F2RL3, F3, FAM114A1, FAM124B, FAM167B, FAM219A, FAM241A, FAM43A, FAM89A, FANK1, FAP, FAS, FBN1, FBRS, FBXO32, FCGRT, FCMR, FER1L6, FERMT3, FGF7, FILIP1L, FKBP9, FLI1, FLT4, FN1, FOSB, FOSL2, FOXC1, FOXC2, FOXD1, FOXF1, FOXF2, FOXL1, FOXP2, FOXQ1, FOXS1, FRMD4B, FRMPD2, FZD1, G0S2, GABRE, GALNT18, GALNT5, GASK1B, GATA2, GATA3, GBP1, GBP2, GBP3, GDF15, GEM, GGT5, GIMAP1, GIMAP1-GIMAP5, GIMAP4, GIMAP6, GIMAP8, GIPC3, GJA4, GLIPR1, GLIS1, GLIS3, GMFG, GNG11, GNG2, GOLGA7B, GPNMB, GPR162, GPR183, GPR4, GPR85, GPRC5A, GPRIN3, GRAP, GREM1, GRK5, HAPLN1, HBEGF, HCLS1, HCN2, HECA, HECW2, HEG1, HES4, HEY1, HGF, HGSNAT, HHAT, HHEX, HIC1, HIVEP3, HLA-E, HLX, HOPX, HOXB2, HOXB3, HOXB4, HOXB5, HOXB6, HOXB7, HOXB8, HOXB9, HPCAL1, HPGD, HRH1, HSD11B1, HSF4, HSPB6, HSPG2, HTRA1, HTRA3, ICAM1, ICAM2, IDUA, IER3, IER5L, IFI16, IFI44, IGF2, IGFBP1, IGFBP3, IGFBP4, IGFBP5, IGFBP7, IGFN1, IKBIP, IL11, IL16, IL18R1, IL1B, IL1R1, IL24, IL32, IL3RA, IL6, IL6ST, ILDR2, INHBA, INHBB, IRAK2, ISLR, ITGA1, ITGA10, ITGA11, ITGA2, ITGA4, ITGA5, ITGA8, ITGA9, ITGB3, ITPKB, ITPRID2, ITPRIPL2, JAG2, JAK2, JAK3, JCAD, JOSD2, JUN, JUNB, KANK3, KCNA5, KCNE4, KCNF1, KCNJ15, KCNJ2, KCNJ8, KDM6B, KIAA1755, KIF19, KIFAP3, KIFC3, KITLG, KL, KLF2, KLF4, KLF6, KLF9, KLHL41, KLHL5, KLHL6, KYNU, LAMA4, LAMB1, LAMB3, LAPTM5, LBH, LCP2, LDLRAD2, LGALS1, LGALS3, LIF, LIMCH1, LIMS3, LIX1L, LMNA, LMO2, LOX, LOXL2, LPAR1, LPAR6, LPCAT2, LRATD1, LRRC17, LRRC32, LRRC70, LRRC8C, LRRN3, LTB, LTBP1, LTBP2, LTBP3, LUM, LXN, LY6K, LYL1, LYST, LYVE1, MAB21L2, MAFK, MAMLD1, MAN1A1, MAN2B2, MAP1A, MAP3K7CL, MAP3K8, MAPK10, MAPK11, MAST4, MBNL2, MCAM, ME3, MECOM, MEDAG, MEF2C, MEIS1, MEIS2, MGLL, MICAL2, MICALL2, MICOS10-NBL1, MLKL, MLLT6, MMP1, MMP14, MMP3, MMRN2, MRC2, MSRB3, MSX1, MT2A, MTSS1, MTUS1, MVP, MXRA5, MYCT1, MYOF, MYZAP, NBL1, NBPF10, NBPF14, NCOA7, NDNF, NDP, NDRG1, NEDD4, NFIC, NFIX, NFKB2, NHERF2, NID1, NID2, NLRC3, NLRC5, NLRP1, NNMT, NOS3, NOTCH4, NOVA2, NOX4, NPAS2, NPR3, NPTX1, NR2F1, NR2F2, NR4A2, NR4A3, NRG1, NRN1, NRP1, NT5E, NTN1, NTN4, NXPH4, OAF, OAS3, OLAH, OPTN, OSMR, P4HA2, P4HA3, PAG1, PALMD, PAMR1, PAPPA, PARP10, PCDH12, PCDH17, PCDHGA10, PCDHGA12, PCDHGA7, PCDHGB5, PCDHGB6, PCDHGB7, PCDHGC3, PCSK6, PDE3A, PDE4D, PDE7B, PDE8A, PDE8B, PDGFB, PDGFRA, PDGFRB, PDK4, PEAR1, PECAM1, PFKFB4, PGF, PHC2, PHLDA1, PHLDA2, PIK3CG, PITPNM2, PKNOX2, PLA2G4A, PLA2R1, PLAGL1, PLAT, PLAU, PLCL1, PLD1, PLEK2, PLEKHG1, PLK2, PLOD1, PLP2, PLVAP, PLXDC1, PLXNA2, PLXNA3, PLXNB3, PLXND1, PMP22, POPDC1, PPARG, PPP1R18, PPP1R9B, PPP2R5B, PRDM1, PRDM8, PREX1, PRG4, PRKCE, PRKCH, PRND, PROS1, PRR16, PRR29, PRRX1, PRSS23, PTCHD4, PTGDR2, PTGDS, PTGER4, PTGES, PTGFR, PTGS1, PTGS2, PTP4A3, PTPRB, PTPRE, PTPRM, PTX3, PXDC1, QPCT, RAB27B, RAI1, RANBP3L, RARB, RASGRP3, RASIP1, RASSF2, RBM24, RCSD1, RFTN2, RFX8, RGCC, RGL1, RGS10, RGS20, RGS3, RGS4, RHOB, RHOBTB3, RHOJ, RIN2, RIN3, RIPOR1, RIPOR3, RNASE1, RNASE4, RNF152, RNF19A, ROBO4, RORA, RRAD, RUNX1, RUSC2, S100A3, S100A6, S1PR1, S1PR3, SAMD9, SAMD9L, SAT1, SCARF1, SCG2, SEC31B, SEMA3C, SEMA5A, SEMA6D, SERPINE1, SFXN3, SGIP1, SGK3, SH2D3C, SH3BP5, SH3PXD2A, SH3RF3, SH3TC1, SHANK3, SHC2, SHC4, SHE, SIAE, SIK1, SIPA1L2, SIX1, SIX2, SLC16A3, SLC16A6, SLC1A4, SLC22A4, SLC40A1, SLC46A3, SLC6A1, SLC6A17, SLFN11, SLFN5, SLITRK2, SMAD3, SMAD6, SMOC1, SMPD1, SMPDL3A, SMTN, SNAI2, SNED1, SOX17, SOX18, SOX5, SOX7, SP140L, SP6, SPATA18, SPHK1, SPNS2, SPOCD1, SPON2, SPSB1, SPTA1, SPTBN5, SQOR, SRGN, SRPX2, SSC5D, ST3GAL1, ST8SIA4, STAB1, STARD13, STARD8, STC1, STING1, STX11, SULF2, SULT1C4, SUSD6, SVEP1, SVIL, SYNE1, SYNE3, SYNM, SYNPO, SYTL4, TACC1, TAL1, TAMALIN, TBC1D3F, TBC1D9, TBX15, TBX18, TBX2, TBX3, TBXA2R, TCEA3, TCIM, TCIRG1, TDRD10, TENM4, TF, TFAP2C, TFPI, TFPI2, TGFB1, TGFB1I1, TGFB2, TGFB3, TGFBI, TGFBR2, TGM2, THBD, THBS1, THBS3, THSD1, TICAM1, TIE1, TIMP1, TIMP2, TIMP3, TIPARP, TIPE1, TLR4, TLR6, TM4SF1, TM4SF18, TMC8, TMEM119, TMEM156, TMEM158, TMEM204, TMEM217, TMEM235, TMEM255B, TMEM74B, TMOD2, TNFAIP3, TNFAIP6, TNFRSF10D, TNFRSF11B, TNFRSF14, TNFRSF19, TNFRSF1B, TNFRSF6B, TNFSF10, TNFSF4, TNS1, TNS2, TOM1L2, TP53I11, TP53INP2, TRADD, TREM1, TRIM38, TRIM47, TRPV2, TSHZ1, TSLP, TSPAN15, TSPAN18, TTLL3, TWIST1, TXNIP, UACA, UBA7, UBD, UCN2, VAMP5, VASH1, VCAM1, VEGFC, VIM, VSIR, VSTM4, VWF, WIPF1, WIPI1, WLS, WNT5A, WWTR1, YPEL2, ZEB1, ZEB2, ZFHX3, ZFPM2, ZIC1, ZIC4, ZMAT3, ZNF366, ZNF436, ZNF467, ZNF469, ZNF503, ZNF703, ZNF862, ZP1

Column: mmc4.xlsx-DE_Lists-Unnamed_15
Genes (766): A2ML1, AASS, ACAP1, ACOXL, ACTN3, ADAMTS19, ADAMTS8, ADCY2, ADCY5, ADD2, ADGRG2, ADGRG5, ADGRL1, ADGRV1, ADM2, ADRA2B, AFP, AIF1, AIF1L, ALPL, ANK2, ANK3, ANKEF1, ANKRD18A, ANKRD18B, ANKRD24, ANKRD34B, ANOS1, AP1M2, APOBEC3B, APOC1, ARHGAP11A, ARHGAP8, ARHGEF5, ART5, ASF1B, ASNS, ASPM, ASPNAT, ASRGL1, ASTN1, ATCAY, ATIC, ATP1A3, ATP5MF-PTCD1, AUNIP, AURKA, AURKB, B3GALT5, B3GAT1, B3GNT7, BCAM, BDH1, BEND3, BEND4, BEX1, BEX2, BEX5, BICDL1, BICDL2, BIRC5, BLM, BRCA1, BRI3BP, BSPRY, BST2, BTBD17, BUB1, BUB1B, C1orf226, C1orf94, CA14, CACNA2D2, CADM3, CALB1, CALCR, CALN1, CAMKV, CAMSAP3, CAPN13, CAPN6, CARD11, CARMIL1, CBLC, CBS, CCDC141, CCDC88B, CCKBR, CCNA2, CCNB1, CCNB1IP1, CCNB2, CCNE1, CD177, CD24, CD74, CDC20, CDC25A, CDC25C, CDC45, CDC50B, CDC6, CDCA2, CDCA5, CDCA7, CDCA7L, CDCA8, CDH1, CDH3, CDH4, CDHR1, CDK1, CDS1, CDT1, CECR2, CELF5, CENPA, CENPF, CENPH, CENPM, CENPU, CENPV, CENPW, CFAP95, CGN, CHAF1A, CHAF1B, CHGA, CHRDL1, CHRNA9, CHRNB2, CHST13, CHST4, CHST8, CHST9, CIT, CKB, CKMT1A, CKMT1B, CKS1B, CKS2, CLDN10, CLDN19, CLDN3, CLDN4, CLDN6, CNKSR1, CNKSR2, CNMD, CNTN1, CNTN2, CNTNAP2, COBL, COL26A1, COL2A1, COL9A1, COL9A3, COQ3, CORO2A, CR2, CRABP1, CRB2, CRB3, CRIP3, CRIPTO, CRYBB1, CRYBG2, CRYGD, CRYM, CTCFL, CTNNA2, CTNND2, CTSV, CUX2, CUZD1, CXADR, CYP26A1, DAB1, DACT2, DCAF12L1, DCX, DDX25, DENND1C, DEPDC1, DEPDC1B, DGKK, DHCR24, DHFR, DHRS11, DIRAS1, DLG2, DLGAP3, DLGAP5, DLL3, DMKN, DNA2, DNAAF4, DNMT3B, DPEP3, DPF1, DPP10, DPP6, DPPA2, DPPA4, DPYSL5, DRAXIN, DSCC1, DSG2, DTL, DTNB, DUSP26, E2F1, E2F2, E2F8, ECEL1, EDARADD, EDNRB, EEF1A2, EMILIN3, EMX1, ENHO, EPB41L4B, EPCAM, EPHA1, EPHX3, EPPK1, ERBB2, ERBB3, ERCC6L, ERVMER34-1, ESCO2, ESPL1, ESRP1, ESRP2, EXO1, FABP6, FABP7, FAHD2B, FAM110C, FAM117A, FAM169A, FAM241B, FANCD2, FANCI, FAT3, FBN3, FERMT1, FGF19, FGFBP3, FGFR2, FGFR4, FHDC1, FHIP1A, FIRRM, FOXA3, FOXD3, FOXH1, FOXJ1, FOXM1, FRAS1, FREM2, FXYD7, FZD5, FZD7, GABRA1, GABRA5, GABRB3, GAL3ST1, GAL3ST3, GALNT12, GALNT14, GALNT16, GALNT17, GATM, GDAP1L1, GDF3, GDPD2, GINS1, GINS2, GINS4, GLB1L2, GLB1L3, GLDC, GLS2, GLT1D1, GLYATL1, GNAO1, GNG4, GOLGA6B, GPC3, GPC4, GPM6A, GPR176, GPR19, GPR27, GPR63, GPR75-ASB3, GPRIN2, GPT2, GPX3, GRB14, GRB7, GRHL2, GRID2, GRIK3, GRIK5, GRIP1, GRK3, GRM4, GRPR, GRTP1, GTSE1, GYG2, H2BC9, HAPLN4, HAS3, HASPIN, HCN4, HELLS, HES3, HESX1, HHLA2, HJURP, HLA-DOA, HLA-DRA, HMGB2, HMMR, HMX2, HOMER2, HOOK1, HPDL, HPN, HRH2, HRH3, HS3ST4, HSD11B2, HTR1A, HTR3A, IDO1, IFNLR1, IGDCC3, IGFBPL1, IGLON5, IGSF1, IGSF21, IGSF3, IGSF9, IGSF9B, IL17RD, IL34, INAVA, INHBE, INPP5J, IQGAP2, IRS4, IRX2, ITLN2, JADE1, JAKMIP2, JPH3, JPH4, KCNG3, KCNH2, KCNK12, KCNK5, KCNQ2, KDF1, KIF11, KIF15, KIF18B, KIF1A, KIF20A, KIF21A, KIF22, KIF23, KIF2C, KIF4A, KIF5A, KIFC1, KIRREL2, KLF15, KLHDC7A, KLHL13, KLHL23, KLKB1, KLRG2, KNDC1, KNL1, KREMEN2, KRT8, KRTCAP3, L1TD1, LAD1, LARGE2, LCK, LCTL, LEFTY1, LEFTY2, LGI2, LHFPL4, LIN28A, LIN28B, LINGO1, LMNB1, LMO3, LMTK3, LPAR3, LRAT, LRFN2, LRP8, LRRN1, LRRN2, LRRTM4, LSR, MACC1, MAD2L1, MAD2L2, MAGEA4, MAL2, MAP3K9, MAP7, MAPK4, MARVELD2, MARVELD3, MAT1A, MATK, MBOAT1, MCM10, MCM2, MCM3, MCM4, MCM5, MCM6, MCM7, MED12L, MEST, MIS18A, MKI67, MND1, MOB3B, MSH2, MSI1, MTFR2, MTHFD1, MX2, MYBL2, MYCN, MYH14, MYH2, MYO3A, NALF2, NANOG, NAP1L2, NAP1L3, NCAN, NCAPH, NDC80, NDUFC2-KCTD14, NEIL3, NELL2, NFASC, NKAIN1, NKAIN4, NKX1-2, NLGN1, NLGN4X, NME1-NME2, NMRK2, NMU, NODAL, NOS1AP, NPM3, NPY1R, NR6A1, NRXN1, NRXN2, NSG1, NT5M, NTS, NUDT1, NUP210, NUSAP1, OCLN, OGDHL, OIP5, OLFM1, ORC1, ORC6, OTX2, OVOL1, OVOL2, PACSIN1, PAH, PAIP2B, PAK1, PAK6, PALM3, PARP1, PARPBP, PATJ, PCDH11X, PCK2, PCLAF, PCSK9, PCYT1B, PDCD2L, PDPN, PDZD4, PGBD5, PHC1, PHF21B, PHGDH, PIF1, PIK3AP1, PIM2, PIMREG, PIP5K1B, PIPOX, PIWIL2, PKMYT1, PKP2, PKP3, PLA2G3, PLCH1, PLEKHA7, PLEKHG4B, PLEKHG6, PLK1, PLK4, PLP1, PLPPR3, PLS1, PMEL, PNMA3, POC1A, POLE2, POLQ, POLR3G, POU3F1, POU5F1, PPM1E, PPM1J, PPP1R17, PPP1R1A, PPP2R2B, PRDM14, PRELP, PRIM1, PRIMA1, PRKCB, PRKCG, PRKCQ, PRKCZ, PRODH, PROM1, PRSS16, PRSS8, PSAT1, PSRC1, PTPN5, PTPRZ1, PTTG1, RAB11FIP1, RAB11FIP4, RAB17, RAB25, RAB34, RAB39B, RAD51, RAD51AP1, RAD54L, RAP1GAP2, RARRES2, RASAL1, RASGEF1A, RASL11B, RBFOX3, RBM47, RBPMS2, RCOR2, RFC3, RGL3, RGMA, RHBDL3, RIC3, RIMS3, RIMS4, RIPOR2, RMI2, RNASEH2A, RND2, RNF103-CHMP3, RORB, RPA3, RPRM, RRM2, RTKN2, RTP1, RYR1, RYR2, SACK1D, SACK1F, SACK1H, SALL2, SALL3, SALL4, SAPCD2, SBK1, SCG3, SCGB3A2, SCN4A, SCN5A, SCNN1A, SEC14L5, SELENOV, SEMG1, SEPHS1, SEPTIN3, SEZ6, SFMBT1, SFRP2, SH2D3A, SH2D5, SH3GL3, SHISA3, SHISA6, SHISAL1, SHISAL2B, SHMT1, SIT1, SKA3, SLAIN1, SLC16A1, SLC16A10, SLC1A6, SLC27A2, SLC27A6, SLC30A2, SLC30A3, SLC34A2, SLC38A4, SLC52A3, SLC7A3, SLC7A5, SLC7A8, SLITRK1, SLITRK3, SMIM24, SMO, SMOC2, SMPDL3B, SNRPN, SNURF, SORL1, SOX2, SOX3, SP8, SPAG5, SPC24, SPIB, SPINT1, SPINT2, SPMIP5, SPSB4, SPTSSB, SSC4D, ST14, ST8SIA3, STK26, STOX2, SUSD3, SYNDIG1L, SYNE4, SYT2, SYT4, SYT6, TAC3, TACC3, TAFA4, TAFA5, TBL1Y, TC2N, TCEAL2, TCERG1L, TCL1B, TEDC2, TENT5B, TERF1, TERT, TESMIN, TET1, TEX15, TFCP2L1, THBS4, TICRR, TJP3, TLCD1, TLCD3B, TMEM125, TMEM52, TMEM59L, TMEM63C, TMEM97, TMPRSS2, TMSB15A, TNFRSF8, TNIK, TNNI3, TNNT1, TOM1L1, TOP2A, TOX, TOX3, TPX2, TRAIP, TRDN, TRIM71, TRIML2, TRIP13, TROAP, TRPM3, TSPAN33, TSPAN7, TSPOAP1, TTF2, TTK, TTYH1, TUBB2B, TUBB4A, TULP1, UBE2C, UCP2, UGT3A2, UNC5D, UNG, URGCP-MRPS24, USP44, UTF1, VANGL2, VASH2, VIL1, VRTN, VSNL1, VWC2, VWDE, WDR62, WFDC2, WFIKKN1, WIPF3, WNK2, WWC1, YBX2, ZBTB8B, ZDHHC22, ZFP42, ZIC3, ZIC5, ZMAT4, ZNF385C, ZNF488, ZNF589, ZNF649, ZNF732, ZNF90, ZSCAN10, ZWINT

Column: mmc4.xlsx-DE_Lists-H1-EC1-PC_coculture_MATRIGEL_vs_H1-ES_cells
Genes (1038): A2M, ABCA4, ABCA8, ABCC3, ABI3BP, ABLIM3, ACE, ACKR3, ACTA2, ACVRL1, ADA, ADAM12, ADAMTS14, ADAMTS2, ADAMTS4, ADAMTS9, ADAMTSL1, ADARB1, ADCY4, ADCY6, ADGRA2, ADGRF5, ADGRG1, ADGRL4, ADORA2A, AFAP1, AFAP1L1, AGFG2, AHNAK, AHNAK2, AHR, AHRR, AIRE, AKR1C1, ALDH3B1, AMPD3, ANGPT2, ANGPTL2, ANGPTL4, ANKH, ANKRD1, ANKRD33, ANPEP, ANTXR2, ANXA1, ANXA2, ANXA2R, APBA1, APLN, APLNR, APOLD1, AQP1, AREG, ARHGAP18, ARHGAP24, ARHGAP25, ARHGAP29, ARHGAP31, ARHGAP6, ARHGDIB, ARHGEF15, ARHGEF17, ARHGEF28, ARHGEF3, ARHGEF37, ARHGEF6, ARID5B, ARRDC3, ARSA, ATG16L2, ATG4A, ATOH8, ATOSA, ATOSB, ATP10D, ATP2B4, ATXN1, B2M, BAALC, BAG3, BAHCC1, BCL2, BCL3, BCL6, BCL6B, BDKRB1, BDKRB2, BGN, BHLHE40, BHLHE41, BIRC3, BMP1, BMPR2, BNIP3, BTBD19, BTG1, BTG2, C11orf96, C1QTNF1, C1QTNF5, C1QTNF6, C2CD2L, C2CD4B, C7, CA12, CA2, CACNA1C, CACNB3, CALCRL, CALHM5, CAMK2N1, CAPN2, CARD8, CASP12, CASP4, CASP7, CAV1, CAV2, CAVIN1, CAVIN2, CAVIN3, CBLN1, CBLN3, CCDC102B, CCDC3, CCDC68, CCDC80, CCDC92, CCDC9B, CCL2, CCL20, CCN4, CCNG2, CCRL2, CD109, CD248, CD300A, CD34, CD36, CD44, CD59, CD82, CD93, CD99, CDH11, CDH13, CDH5, CDH6, CDK19, CDKN1A, CDKN2A, CDKN2B, CDKN2D, CDYL2, CEACAM21, CEBPD, CEMIP, CERCAM, CETP, CFB, CFH, CHD3, CHRNA1, CHST1, CHST15, CLCF1, CLDN11, CLDN5, CLEC11A, CLEC14A, CLEC1A, CLEC2B, CLEC3B, CLIP4, CMKLR1, CNRIP1, CNTNAP1, COL12A1, COL13A1, COL15A1, COL16A1, COL19A1, COL1A1, COL1A2, COL3A1, COL4A1, COL4A2, COL5A1, COL5A2, COL5A3, COL6A1, COL6A2, COL6A3, COL7A1, COL8A1, COLEC12, COMMD3, COMMD3-BMI1, COPZ2, CORO2B, COX7A1, COXFA4L2, COXFA4L3, CPA4, CPEB2, CPED1, CPM, CPNE5, CPQ, CRACDL, CREB5, CREG2, CREM, CRIP2, CSF2RB, CSF3, CSGALNACT1, CSPG4, CSRNP1, CST3, CTHRC1, CTIF, CTNND1, CTSB, CTSF, CTSK, CUBN, CXCL1, CXCL2, CXCL3, CXCL8, CXCR4, CYGB, CYP1A1, CYP1B1, CYSLTR1, DAB2, DCHS1, DCLK2, DCN, DDR2, DDX60L, DENND3, DENND6B, DEPP1, DEPTOR, DGKD, DIO3, DIPK2B, DISC1, DLC1, DLL4, DMTN, DNAH1, DOCK10, DOCK4, DOCK6, DOCK8, DOCK9, DRP2, DUSP1, DUSP10, DUSP18, DUSP4, DUSP8, DYNLT3, DYSF, EBF1, EBI3, ECE1, ECM1, ECSCR, EDN1, EDNRA, EFEMP2, EFNA1, EFNB1, EFNB2, EGFL7, EGFLAM, EGFR, EGLN1, EGR1, EHBP1L1, EHD2, EIF3CL, ELF4, ELK3, EMCN, EMILIN1, EMP1, EMP3, ENG, ENOX1, ENPEP, EPAS1, EPHX4, EPS8, ERAP2, EREG, ERG, ESAM, ESM1, ETS1, EVA1B, EXOC3L1, EXOC3L2, EYA4, F2RL2, F2RL3, F3, FAM107B, FAM110D, FAM114A1, FAM124B, FAM167B, FAM219A, FAM241A, FAM43A, FAM89A, FANK1, FAP, FAS, FAT4, FBN1, FBRS, FBXL17, FBXO32, FCGRT, FCMR, FCN3, FER1L6, FERMT3, FILIP1L, FKBP9, FLI1, FLNC, FLT1, FLT4, FN1, FOSB, FOSL1, FOSL2, FOXC1, FOXC2, FOXD1, FOXF1, FOXF2, FOXL1, FOXP2, FOXS1, FRMD4B, FSTL3, FURIN, FZD4, G0S2, GABRE, GADD45B, GALNT5, GASK1B, GATA2, GATA3, GATA4, GBE1, GBP1, GBP2, GBP3, GDF15, GDPD5, GEM, GGT5, GIMAP1, GIMAP1-GIMAP5, GIMAP4, GIMAP6, GIMAP8, GIPC3, GJA4, GLIPR1, GLIS1, GLIS3, GMFG, GNG11, GNG2, GOLGA7B, GOLGA8A, GPR162, GPR4, GPR85, GPRC5A, GPRIN3, GRAP, GREM1, GRK5, GSN, GSTT2B, GUCY1A1, GUCY1A2, GUCY1B1, HAPLN1, HBEGF, HCLS1, HCN2, HECA, HECW2, HEG1, HES2, HES4, HEY1, HEYL, HGF, HGSNAT, HHAT, HHEX, HIC1, HIPK2, HIVEP2, HIVEP3, HLA-E, HLX, HOPX, HOXB2, HOXB3, HOXB4, HOXB5, HOXB6, HOXB7, HOXB8, HOXB9, HPCAL1, HPGD, HRH1, HSD11B1, HSF4, HSPB6, HSPG2, HTRA1, HTRA3, ICAM1, ICAM2, IDUA, IER3, IER5L, IFI16, IFI44, IFIT3, IGF2, IGFBP1, IGFBP3, IGFBP4, IGFBP5, IGFBP7, IGFN1, IKBIP, IL11, IL16, IL18R1, IL1A, IL1B, IL1R1, IL1RAP, IL32, IL3RA, IL4I1, IL6, IL6ST, ILDR2, INHBA, INHBB, INKA1, INSYN2B, IRAG1, IRAK2, IRF1, IRF2, ISG20, ISLR, ITGA1, ITGA10, ITGA11, ITGA2, ITGA3, ITGA5, ITGA8, ITGA9, ITGB3, ITGBL1, ITPKB, ITPRID2, ITPRIPL2, JAG2, JAK1, JAK2, JAK3, JCAD, JOSD2, JUN, JUNB, KALRN, KANK3, KBTBD11, KCNA5, KCNE4, KCNF1, KCNJ15, KCNJ2, KCNJ8, KCNMA1, KDM6B, KIAA1549L, KIAA1755, KIF19, KIFAP3, KIFC3, KITLG, KL, KLF10, KLF2, KLF3, KLF4, KLF6, KLF9, KLHL5, KLHL6, KYNU, LACC1, LAMA4, LAMB1, LAMB3, LAPTM5, LAYN, LBH, LCP2, LDB2, LDLRAD2, LGALS1, LGALS3, LIF, LIMCH1, LIMS1, LIMS3, LIX1L, LMNA, LMO2, LOX, LOXL2, LPAR1, LPAR6, LPCAT2, LRATD1, LRRC17, LRRC32, LRRC70, LRRC8C, LRRN3, LSP1, LTB, LTBP1, LTBP2, LTBP3, LTK, LUM, LURAP1L, LXN, LY6K, LYL1, LYST, LYVE1, MAF, MAFF, MAFK, MAMLD1, MAN1A1, MAP1A, MAP1LC3A, MAP3K7CL, MAP3K8, MAPK11, MAST4, MBNL2, MCAM, ME3, MECOM, MEDAG, MEF2C, MEIS1, MEIS2, MFNG, MFRP, MGLL, MGST2, MICAL2, MICALL2, MICOS10-NBL1, MLKL, MLLT6, MMP1, MMP14, MMP3, MMRN1, MMRN2, MOB3A, MPP4, MRC1, MRC2, MSRB3, MSX1, MT2A, MTSS1, MTUS1, MVP, MXRA5, MYCT1, MYO18A, MYOF, MYZAP, NABP1, NBL1, NBPF10, NBPF14, NCOA7, NDRG1, NEDD4, NEDD9, NFATC2, NFIC, NFIX, NFKB1, NFKB2, NHERF2, NID1, NID2, NLRC3, NLRC5, NLRP1, NNMT, NOS2, NOS3, NOSTRIN, NOTCH4, NOVA2, NOX4, NPAS2, NPDC1, NPR3, NPTX1, NR1D1, NR2F1, NR2F2, NR4A2, NR4A3, NRBP2, NRGN, NRN1, NRP1, NT5E, NTN4, NXPH4, OAF, OAS3, OIT3, OLAH, OPTN, OR51E1, OSBPL5, OSMR, OSR1, P4HA2, P4HA3, PAG1, PALMD, PAMR1, PAPPA, PARP10, PARVA, PCDH12, PCDH17, PCDHGA10, PCDHGA12, PCDHGA4, PCDHGA7, PCDHGB5, PCDHGB6, PCDHGB7, PCDHGC3, PCSK6, PDE1B, PDE3A, PDE4C, PDE4D, PDE7B, PDE8A, PDE8B, PDGFB, PDGFRA, PDGFRB, PEAR1, PECAM1, PFKFB4, PGF, PHC2, PHLDA1, PHLDA2, PIK3CG, PITPNM2, PKD1L1, PKNOX2, PLA2R1, PLAGL1, PLAT, PLAU, PLCB2, PLCE1, PLCL1, PLD1, PLEK2, PLEKHG1, PLK2, PLOD1, PLP2, PLVAP, PLXDC1, PLXNA2, PLXNA3, PLXNB3, PLXND1, PMP22, PNRC1, POPDC1, POSTN, PPARG, PPFIA4, PPM1F, PPP1R15A, PPP1R18, PPP1R9B, PPP2R5B, PPP3CC, PRDM1, PRDM8, PREX1, PRG4, PRKCE, PRKCH, PRND, PROS1, PRR16, PRR29, PRR5L, PRRX1, PRSS23, PTCHD4, PTGDR2, PTGER4, PTGES, PTGFR, PTGIR, PTGR3, PTGS1, PTGS2, PTP4A3, PTPRB, PTPRE, PTPRM, PTX3, PXDC1, QPCT, RAB27B, RAC2, RAI1, RALB, RAMP2, RAPH1, RARB, RASGRP3, RASIP1, RASSF2, RBM24, RCN3, RCSD1, RFTN1, RFTN2, RFX8, RGCC, RGL1, RGS10, RGS20, RGS3, RGS4, RHOB, RHOBTB3, RHOC, RHOJ, RIN2, RIN3, RIPOR1, RIPOR3, RNASE1, RNASE4, RNF144A, RNF152, RNF19A, ROBO4, RORA, RPS10-NUDT3, RPS6KA3, RRAD, RUNX1, RUNX3, RUSC2, S100A3, S100A4, S100A6, S1PR1, S1PR3, SAMD9, SAMD9L, SAMSN1, SAT1, SCARF1, SCG2, SCHIP1, SCN3B, SCO2, SEC14L1, SEC14L2, SEC16B, SEC31B, SELENOP, SEMA3C, SEMA5A, SEMA6D, SERPINA3, SERPINB2, SERPINB3, SERPINB8, SERPINE1, SETBP1, SETD7, SFXN3, SGIP1, SGK3, SH2D3C, SH3BP5, SH3PXD2A, SH3RF3, SH3TC1, SHANK3, SHC2, SHE, SIAE, SIK1, SIL1, SIPA1L2, SIX1, SIX2, SLC12A2, SLC16A3, SLC16A6, SLC1A4, SLC22A4, SLC30A4, SLC40A1, SLC46A3, SLC6A1, SLC6A12, SLFN11, SLFN5, SLITRK2, SMAD3, SMAD6, SMOC1, SMOX, SMPD1, SMPDL3A, SMTN, SNAI2, SNED1, SNRK, SOX17, SOX18, SOX5, SOX7, SP140L, SP6, SPATA18, SPHK1, SPNS2, SPOCD1, SPON2, SPTA1, SPTBN5, SQOR, SRGN, SRPX2, SSC5D, ST8SIA4, STAB1, STARD13, STARD8, STC1, STING1, STS, STX11, SULF2, SULT1C4, SUSD6, SVIL, SYNE1, SYNE3, SYNM, SYNPO, SYTL3, SYTL4, TACC1, TAL1, TAMALIN, TANC1, TANC2, TBC1D3F, TBC1D9, TBX15, TBX18, TBX2, TBX3, TBX5, TBXA2R, TCAF2, TCEA3, TCIM, TCIRG1, TDRD10, TENM4, TF, TFPI, TFPI2, TGFB1, TGFB1I1, TGFB2, TGFB3, TGFBI, TGFBR2, TGM2, THBD, THBS3, THSD1, TICAM1, TICAM2, TIE1, TIMP1, TIMP3, TIPARP, TIPE1, TLR4, TLR6, TM4SF1, TM4SF18, TMC8, TMEM158, TMEM204, TMEM217, TMEM235, TMEM255B, TMEM74B, TMEM88, TMOD2, TNFAIP1, TNFAIP2, TNFAIP3, TNFRSF10D, TNFRSF14, TNFRSF19, TNFRSF1B, TNFRSF6B, TNFRSF9, TNFSF10, TNFSF4, TNS1, TNS2, TOM1L2, TP53I11, TP53INP2, TRADD, TRAF1, TREM1, TRIM38, TRIM47, TRIM69, TRPA1, TRPV2, TSHZ1, TSPAN15, TSPAN18, TTLL3, TWIST1, TXNIP, TYMP, UACA, UAP1L1, UBA7, UBD, UBE2J1, UCN2, ULBP2, VAMP5, VASH1, VCAM1, VEGFC, VIM, VSIG2, VSIR, VSTM4, VWF, WIPF1, WIPI1, WLS, WNK4, WNT5A, WWTR1, YPEL2, ZBTB47, ZEB1, ZEB2, ZFHX3, ZFP36, ZFPM2, ZIC1, ZIC4, ZMAT3, ZNF366, ZNF436, ZNF467, ZNF469, ZNF503, ZNF624, ZNF703, ZNF862, ZP1
